Gene lists read by software from the paper's tables and supplementary files (Rummagene). Names were converted to human gene symbols, whatever the organism studied; row order is not kept.

Genes (5): PRMT7, PRMT1, PRMT9, PRMT6, PRMT5
Column: v1.xml-Table_1-PRMT_isoform

Paper: PMC13575750
